Paper: PMC10987483 (part 2 of 2)
Gene lists read by software from the paper's tables and supplementary files (Rummagene). Names were converted to human gene symbols, whatever the organism studied; row order is not kept.

Column: 41420_2024_1934_MOESM4_ESM.xlsx-Supplementary_Table_3-Unnamed_39
Genes (11): AKT1 GRB2 IL2RG IL4 IL4R IRS1 JAK1 JAK3 RPS6KB1 SHC1 STAT6

Column: 41420_2024_1934_MOESM4_ESM.xlsx-Supplementary_Table_3-Unnamed_41
Genes (79): ADAMDEC1 AIF1 ARHGAP15 ARHGAP25 BTN3A2 BTN3A3 C1QA CASP1 CCL5 CCR7 CD2 CD3D CD48 CD52 CD53 CD74 CD86 CSF2RB CTSS CXCL10 CXCL11 CXCL9 CYTIP EVI2B FCER1G FGL2 GBP1 GIMAP4 GMFG GPR65 GZMA GZMB GZMK HCLS1 HLA-B HLA-DMA HLA-DMB HLA-DRA HLA-E HLA-F IDO1 IL10RA IL7R IRF1 IRF8 ITGB2 LAMP3 LAPTM5 LCK LCP2 LST1 LTB LYN LYZ MNDA NCKAP1L PLAC8 PLEK PSMB9 PTPRC PTPRCAP RNASE6 SELL SEMA4D SIRPG SLA SLAMF8 SLC7A7 SPOCK2 SRGN STAT1 TAP1 TFEC THEMIS2 TNFAIP3 TNFAIP8 TNFRSF1B TYROBP WARS1

Column: 41420_2024_1934_MOESM4_ESM.xlsx-Supplementary_Table_3-Unnamed_42
Genes (58): ACOT8 ADAMTSL2 ADRA2C AOAH ASAH1 C1QTNF3 CD38 CD48 CD53 CDK20 CEACAM5 CLEC4E CNIH3 CTSF CYTIP EAF2 ERLEC1 EXT2 FKBP9 GASK1A GIMAP7 GNPTAB GPSM1 GSTT2 HMGCL HSD17B11 IFI6 IGL IL11RA KCNE3 MED13L MUC4 NIBAN1 NQO2 OBSL1 PABPC1 PLA2G7 PLEK PRDM13 PRKN PSMA6 PURB PWWP3B RASL11B RHOH SERP2 SHROOM1 SLC4A3 SULT1C2 TAGAP TCEA2 TMEM74B TMSB4X TPD52 TRIM45 TRO USP51 WFDC10B

Column: 41420_2024_1934_MOESM4_ESM.xlsx-Supplementary_Table_3-Unnamed_43
Genes (13): DDX60 IFI27 IFI44 IFI44L IFI6 IFIT1 IFIT3 ISG15 MX1 OAS1 OAS2 OAS3 RSAD2

Column: 41420_2024_1934_MOESM4_ESM.xlsx-Supplementary_Table_3-Unnamed_44
Genes (36): BST2 DDX60 HERC5 HERC6 IFI27 IFI44 IFI44L IFI6 IFIT1 IFIT3 IFIT5 IFITM1 IFITM3 IRF7 IRF9 ISG15 ISG20 MX1 MX2 NMI OAS1 OAS2 OAS3 PARP12 PLSCR1 PSME1 PSME2 RIGI RSAD2 RTP4 SAMD9 SHFL SP110 UBE2L6 USP18 XAF1

Column: 41420_2024_1934_MOESM4_ESM.xlsx-Supplementary_Table_3-Unnamed_45
Genes (6): C1QA HLA-F LY9 SPP1 TNFRSF17 XCL2

Column: 41420_2024_1934_MOESM4_ESM.xlsx-Supplementary_Table_3-Unnamed_46
Genes (87): ANPEP CD14 CD19 CD1A CD1B CD1C CD1D CD1E CD2 CD22 CD33 CD34 CD36 CD37 CD38 CD3D CD3E CD3G CD4 CD44 CD5 CD55 CD59 CD7 CD8A CD8B CD9 CR1 CR2 CSF1 CSF1R CSF2 CSF2RA CSF3 CSF3R DNTT EPO EPOR FCER2 FCGR1A FLT3 FLT3LG GP1BA GP1BB GP5 GP9 GYPA HLA-DRA HLA-DRB1 HLA-DRB3 HLA-DRB4 HLA-DRB5 IL11 IL11RA IL1A IL1B IL1R1 IL1R2 IL2RA IL3 IL3RA IL4 IL4R IL5 IL5RA IL6 IL6R IL7 IL7R IL9R ITGA1 ITGA2 ITGA2B ITGA3 ITGA4 ITGA5 ITGA6 ITGAM ITGB3 KIT KITLG MME MS4A1 TFRC THPO TNF TPO

Column: 41420_2024_1934_MOESM4_ESM.xlsx-Supplementary_Table_3-Unnamed_47
Genes (47): ARHGAP15 ARHGAP25 CCL5 CCR7 CD2 CD247 CD27 CD3D CD48 CD53 CORO1A CSF2RB EVI2B FGL2 GIMAP4 GIMAP5 GMFG GZMA GZMK HCLS1 IL10RA IL2RG IL7R INPP5D IRF8 ITK KLRK1 LCK LCP2 LPXN LTB NCKAP1L NCOR2 PIK3CD PLAC8 PRKCB PTPRC RAC2 SAMSN1 SASH3 SELL SELPLG SH2D1A SLA SLAMF1 SRGN STAT4

Column: 41420_2024_1934_MOESM4_ESM.xlsx-Supplementary_Table_3-Unnamed_48
Genes (16): CCL5 CD14 CD19 CD247 CD37 CD3D CD3E CD3G CD79A CD79B CD8A CD8B JCHAIN LCK LTB MS4A1

Column: 41420_2024_1934_MOESM4_ESM.xlsx-Supplementary_Table_3-Unnamed_49
Genes (10): ARHGAP30 CCR5 CD4 CD53 IL10RA ITGAL LCP2 MYO1F NCKAP1L SASH3

Column: 41420_2024_1934_MOESM4_ESM.xlsx-Supplementary_Table_3-Unnamed_51
Genes (44): ANKRD28 ATF4 ATXN2L CFAP90 COX6C COX7B CYP17A1 DCLRE1C EEF2 EIPR1 FAM162A FGF9 HSBP1 ITGB2 JUN LSM3 MECOM MICOS10 NSUN4 PRRC2B QTRT1 REL RPL11 RPL23 RPL27 RPL31 RPL32 RPL35 RPS21 RPS24 RPS6 RPS6KA2 SERPINB6 SESTD1 SLC19A1 STAMBPL1 STXBP2 TIPIN TMA7 TOMM34 TPI1 TPP2 UQCRB ZC3H15

Column: 41420_2024_1934_MOESM4_ESM.xlsx-Supplementary_Table_3-Unnamed_52
Genes (33): ANOS1 APOE ATG7 BCAT1 CCL7 CD163 CD68 CD84 CHI3L1 CHIT1 CLEC5A COL8A2 COLEC12 CTSK CXCL5 CYBB DNASE2B EMP1 FDX1 FN1 GM2A GPC4 MARCO ME1 MS4A4A MSR1 PCOLCE2 PTGDS RAI14 SCARB2 SCG5 SGMS1 SULT1C2

Column: 41420_2024_1934_MOESM4_ESM.xlsx-Supplementary_Table_3-Unnamed_53
Genes (29): ABCC4 ADCYAP1 CALB2 CEACAM8 CMA1 CPA3 CTSG ELANE GATA2 HDC HPGD HPGDS KIT MAOB MLPH MPO MS4A2 NR0B1 PPM1H PRG2 PTGS1 SCG2 SIGLEC6 SLC18A2 SLC24A3 TAL1 TPSAB1 TPSB2 VWA5A

Column: 41420_2024_1934_MOESM4_ESM.xlsx-Supplementary_Table_3-Unnamed_54
Genes (45): ABCA8 ACKR1 ADH1B ADIPOQ AKAP12 AOC3 AQP1 C7 CAV1 CD34 CD36 CDH5 CDO1 CFD CIDEA CLDN5 ENPP2 ERG FABP4 FHL1 GNG11 GPD1 GPX3 IGFBP6 ITM2A JAM2 JAM3 LDB2 LEP LHFPL6 LPL MEOX1 NDN PECAM1 PLIN1 PLPP1 PROS1 RBP4 SEMA3G SLIT2 SPARCL1 SPRY1 SRPX TSPAN7 VWF

Column: 41420_2024_1934_MOESM4_ESM.xlsx-Supplementary_Table_3-Unnamed_55
Genes (24): APOE C1QA C1QB CCL2 CD163 CD74 CKAP2 GPNMB HLA-DPA1 HLA-DQA1 HLA-DQB1 HLA-DRA HLA-DRB1 IGL IGLL1 JCHAIN MAFB NTN3 PECAM1 PLTP PTGDS SLCO2B1 TMEM176B VCAM1

Column: 41420_2024_1934_MOESM4_ESM.xlsx-Supplementary_Table_3-Unnamed_56
Genes (5): HLA-A HLA-B HLA-C HLA-F HLA-G

Column: 41420_2024_1934_MOESM4_ESM.xlsx-Supplementary_Table_3-Unnamed_57
Genes (12): CD74 CTSS HLA-DMA HLA-DMB HLA-DPA1 HLA-DPB1 HLA-DQA1 HLA-DRA HLA-DRB1 LCP2 PTPRC SRGN

Column: 41420_2024_1934_MOESM4_ESM.xlsx-Supplementary_Table_3-Unnamed_58
Genes (6): HLA-A HLA-B HLA-C HLA-E HLA-F HLA-G

Column: 41420_2024_1934_MOESM4_ESM.xlsx-Supplementary_Table_3-Unnamed_59
Genes (13): CD74 HLA-DMA HLA-DMB HLA-DPA1 HLA-DPB1 HLA-DQA1 HLA-DQA2 HLA-DQB1 HLA-DRA HLA-DRB1 HLA-DRB3 HLA-DRB4 HLA-DRB5

Column: 41420_2024_1934_MOESM4_ESM.xlsx-Supplementary_Table_3-Unnamed_60
Genes (47): ADAR B2M BATF2 BST2 CCL5 CD274 CXCL10 CXCL9 DDX60 EPSTI1 GBP1 GBP4 GBP6 GBP7 HELZ2 IFI35 IFI44 IFIH1 IFIT1 IFIT2 IL18BP IRF1 IRF9 IRGM ISG15 LGALS3BP MX1 NMI OAS2 OASL PARP12 PARP14 PARP9 PSMB8 PSMB9 RIGI RSAD2 RTP4 SLFN13 SP100 STAT1 STAT2 UBA7 USP18 XAF1 ZBP1 ZC3HAV1

Column: 41420_2024_1934_MOESM4_ESM.xlsx-Supplementary_Table_3-Unnamed_61
Genes (120): ACTL6A ACTR3B ADGRG6 ANP32E APOBEC3B ASPM ATAD2 AURKA AURKB BIRC5 BUB1B CCNA2 CCNB1 CCNB2 CCNE2 CDC20 CDC45 CDC6 CDC7 CDK1 CDKN3 CENPA CENPE CENPN CENPU CEP55 CHEK1 CIAPIN1 CRABP1 DEPDC1 DLGAP5 DONSON DSCC1 E2F8 ECT2 EIF4EBP1 ERCC6L ESPL1 EXO1 EZH2 FANCI FBXO5 FEN1 FIRRM FOXM1 GGH GINS1 GINS2 GPSM2 GTSE1 HJURP HMMR HSPA4L KIF11 KIF14 KIF15 KIF18A KIF23 KIF2C KIF4A LMNB1 LRP8 MAD2L1 MCM10 MCM4 MCM5 MELK MKI67 MMP1 MTFR1 MYBL1 MYBL2 NCAPD2 NCAPG NCAPG2 NCAPH NDC80 NEK2 NMU NUSAP1 OIP5 PBK PDSS1 PHLDA2 PIMREG PIR PLK1 PLK4 PRAME PRC1 PTTG1 RACGAP1 RAD21 RAD51AP1 RAD54B RAD54L RFC3 RFC4 RNASEH2A RRM2 SHCBP1 SKP2 SLC7A5 SMC2 SOX11 SPC25 SQLE STIL TAF2 TARS1 TK1 TMPO TMSB15A TOP2A TPX2 TRIP13 TTF2 TTK UBE2C ZWINT

Column: 41420_2024_1934_MOESM4_ESM.xlsx-Supplementary_Table_3-Unnamed_62
Genes (81): AIM2 BANK1 BCL11B CCDC69 CCL19 CCR2 CCR7 CD19 CD2 CD247 CD27 CD37 CD3G CD52 CD69 CD7 CD79A CD8A CD96 CRTAM CTSW CXCL13 CXCL9 CYTIP DOCK10 DOCK2 EVI2B FCN1 FLI1 FYB1 GIMAP6 GPR171 GPR18 GZMA GZMB GZMK ICOS IL21R IL2RB IL2RG IL7R IPCEF1 IRAG2 ITGA4 ITK JCHAIN KLRB1 KLRK1 LAX1 LCK LGALS2 LTB MS4A1 NCF4 P2RY14 PLAC8 PLCL2 POU2AF1 PPP1R16B PRF1 PRKCB PSTPIP1 PTGDS PTPRC PTPRCAP RHOF RIPOR2 SELL SEMA4D SH2D1A SIRPG SLAMF1 SP140 STAP1 TCL1A TNFRSF17 TNFRSF1B TRAF3IP3 TRAT1 UBASH3A VNN2

Column: 41420_2024_1934_MOESM4_ESM.xlsx-Supplementary_Table_3-Unnamed_63
Genes (77): ADAMDEC1 AIM2 BCL2A1 BIRC3 BTN3A3 CCL13 CCL18 CCL19 CCL5 CCL8 CCR7 CD19 CD38 CD3G CD69 CD79A CD86 CD8B CLEC7A CRTAM CTSC CTSS CXCL10 CXCL11 CXCL13 CXCL9 CXCR6 CYBB CYTIP FCN1 FYB1 GBP1 GNLY GPR171 GPR18 GZMB GZMH GZMK ICOS IDO1 IFNG IGSF6 IL15 IL2RG IL32 IRF1 ISG20 ITK LAG3 LAMP3 LCK LILRB2 LYN NKG7 NPL PIM2 PLA2G7 PLAC8 POU2AF1 PSMB9 PTPN7 RTP4 RUNX3 SAMSN1 SEL1L3 SELL SLAMF7 SLAMF8 SP140 TAP1 TFEC TNFRSF17 TRAT1 UBD VNN2 WARS1 ZBED2

Column: 41420_2024_1934_MOESM4_ESM.xlsx-Supplementary_Table_3-Unnamed_64
Genes (27): ALPL BST1 CD93 CEACAM3 CREB5 CRISPLD2 CSF3R CXCR2 CYP4F3 DYSF FCAR FCGR3B FPR1 FPR2 G0S2 HPSE KCNJ15 LILRB2 MGAM MME PDE4B S100A12 SIGLEC5 SLC22A4 SLC25A37 TECPR2 TNFRSF10C

Column: 41420_2024_1934_MOESM4_ESM.xlsx-Supplementary_Table_3-Unnamed_65
Genes (5): GBP1 IGK IGLL5 OCLN STAT1

Column: 41420_2024_1934_MOESM4_ESM.xlsx-Supplementary_Table_3-Unnamed_66
Genes (10): DUSP4 FOXJ1 LPCAT4 MADD MPPED1 MUC3B PLA2G6 RRAD TRAPPC9 XCL1

Column: 41420_2024_1934_MOESM4_ESM.xlsx-Supplementary_Table_3-Unnamed_67
Genes (14): GTF3C1 GZMB IL21R KIR2DL3 KIR2DS1 KIR2DS2 KIR2DS5 KIR3DL1 KIR3DL2 KIR3DL3 KIR3DS1 PMEPA1 S1PR5 SPON2

Column: 41420_2024_1934_MOESM4_ESM.xlsx-Supplementary_Table_3-Unnamed_68
Genes (33): ADARB1 ALDH1B1 APBB2 ATL2 BCL2 CDC5L FGF18 FUT5 FZR1 GAGE2A IGFBP5 KANK2 LDB3 MAPRE3 MCM3AP MRC2 NCR1 PDLIM4 PPP4R3A PRX PSMD4 SGMS1 SLC30A5 SPN TBXA2R TCTN2 TINAGL1 TRPV6 XCL1 XCL2 ZNF205 ZNF528 ZNF747

Column: 41420_2024_1934_MOESM4_ESM.xlsx-Supplementary_Table_3-Unnamed_69
Genes (13): ANAPC15 BCL2L14 CEP57 COL2A1 FUT3 GABRQ GAS2 MYH2 PARP4 RFX7 SAT1 TNFSF10 ZNF362

Column: 41420_2024_1934_MOESM4_ESM.xlsx-Supplementary_Table_3-Unnamed_70
Genes (87): ACP5 ADA2 ADAMDEC1 APOC1 ARHGAP15 BIRC3 BST2 BTN3A2 CCL5 CCL8 CCRL2 CD2 CD3G CD40LG CD48 CD69 CLEC4A CTSC CXCL10 CXCL11 CXCL9 CYTIP DDAH2 DNAL4 EBI3 EFNA1 ETV7 FASLG FGL2 GLRX GPR171 GPR18 GPR183 GZMK HCLS1 HERC5 HERC6 IDO1 IFI30 IFI44L IFI6 IFIT3 IFIT5 IFITM1 IGSF6 IL18 IRF1 IRF8 ISG15 ITGB2 KLRC3 KLRK1 LAG3 LAMP3 LAPTM5 LILRA4 LYZ MX1 MX2 NMI P2RX5 PIM2 PLA2G7 PLAC8 PSME1 PTPN7 RAB8A RASGRP1 REC8 RFX5 RIGI RSAD2 RTP4 SECTM1 SH2D1A SNX10 SP140 SPOCK2 STAT1 STAT4 TAP1 TFEC TRAF3 TRIM22 UBD VAV1 ZC3HAV1

Column: 41420_2024_1934_MOESM4_ESM.xlsx-Supplementary_Table_3-Unnamed_71
Genes (10): CXCL10 CXCL11 CXCL9 GBP1 IDO1 IFIH1 IRF1 PSMB9 STAT1 TAP1

Column: 41420_2024_1934_MOESM4_ESM.xlsx-Supplementary_Table_3-Unnamed_72
Genes (18): BCL11B CD2 CD28 CD3D CD3E CD3G CD6 CD96 GIMAP5 ITM2A LCK NCALD NCOR2 PRKCQ SH2D1A SKAP1 TRA TRAT1

Column: 41420_2024_1934_MOESM4_ESM.xlsx-Supplementary_Table_3-Unnamed_73
Genes (24): ANP32B ASF1A ATF2 BATF BORA CD28 DDX50 FAM111A FRYL GOLGA8A ICOS ITM2A LRBA NAP1L4 NUP107 PHF10 PPP2R5C RPA1 SEC24C SLC25A12 SRSF10 TRA UBE2L3 YME1L1

Column: 41420_2024_1934_MOESM4_ESM.xlsx-Supplementary_Table_3-Unnamed_74
Genes (170): ACTN1 ACVR2B ADA AKTIP ANXA1 AOC1 APBA2 APBB1 AQP3 ARL4C ATP13A4 ATP1A1 BCL11B BEX3 BIN2 BUB1B C15orf62 CAMK4 CAPZB CCL5 CCND2 CD2 CD247 CD28 CD3D CD3E CD3G CD5 CD6 CDC14A CEP41 CEP85L CISH CTSW DISC1 DNAJB1 DNASE1L3 DOCK9 DPP4 DUSP16 DUSP2 EEIG1 FBLN5 FHIT FLT3LG FYB1 FYN GABARAPL1 GALT GATA3 GBP1 GBP2 GIPC1 GPSM3 GZMK HOXB2 HSPA1L ID2 IFITM1 IL18R1 IL32 IL6ST IL7R INPP4B ITGA6 ITK ITM2A ITPKB JAKMIP1 KLRB1 KLRC4 KLRG1 LAT LCK LCP2 LDHB LEF1 LEPROTL1 LIMA1 LINS1 LPAR2 LPAR6 LPIN2 LRIG1 LYAR MAL MAN1C1 MAP7D1 MAPKAPK5 MATN2 MEN1 MGAT4A MLLT3 MPP7 MRPL27 MYBL1 NAP1L5 NELL2 NOL4L NPDC1 NPTXR NR4A2 NSG1 OLAH OSBP2 PCSK5 PCYT2 PDE4D PDE9A PIK3IP1 PIK3R1 PKM PLAAT4 PRKCA PRKCI PRKCQ PRSS1 PTGER2 PXN RAB43 RASGRP1 RBMS1 RETREG1 RGS10 RMDN1 RNF213 RORA RSU1 RTKN2 RUNX2 S100A10 S100A8 SATB1 SBK1 SELPLG SH2D1A SLC35D2 SLC39A8 SLCO3A1 SLFN5 SNPH SOCS3 SORL1 SPEG SPOCK2 STAT4 STING1 SYNE2 SYT1 TACC3 TARP TCF7 TESPA1 TIAM1 TNFAIP3 TNFRSF25 TNFSF8 TNIK TOB1 TOMM40 TRA TRABD2A TRAT1 TSEN54 TXK UPP1 VIPR1 WNT10B WWP1 ZAP70

Column: 41420_2024_1934_MOESM4_ESM.xlsx-Supplementary_Table_3-Unnamed_76
Genes (28): CCL8 CD2 CD3G CD74 CD8A CIITA CXCL10 CXCL11 GZMB GZMH HLA-DMA HLA-DOA HLA-DOB HLA-DPA1 HLA-DPB1 HLA-DQA1 HLA-DQB1 HLA-DQB2 HLA-DRA HLA-DRB1 HLA-DRB3 HLA-DRB4 HLA-DRB5 IFNG LAMP3 PRF1 TNF ZAP70

Column: 41420_2024_1934_MOESM4_ESM.xlsx-Supplementary_Table_3-Unnamed_77
Genes (24): CD2 CD3G CD74 CD8A CIITA GZMB GZMH HLA-DMA HLA-DOA HLA-DOB HLA-DPA1 HLA-DPB1 HLA-DQA1 HLA-DQB1 HLA-DQB2 HLA-DRA HLA-DRB1 HLA-DRB3 HLA-DRB4 HLA-DRB5 IFNG PRF1 TNF ZAP70

Column: 41420_2024_1934_MOESM4_ESM.xlsx-Supplementary_Table_3-Unnamed_78
Genes (21): ARHGAP25 CD2 CD27 CD3D CD48 CD52 CD53 CORO1A EVI2B GZMK IL10RA IL23A ITK LAPTM5 LCK NCOR2 PLAC8 PTPRC SAMSN1 SELL YME1L1

Column: 41420_2024_1934_MOESM4_ESM.xlsx-Supplementary_Table_3-Unnamed_80
Genes (34): AQP3 ATF7IP ATM CASP8 CDC14A CEP68 CREBZF CYLD DOCK9 FOXP1 FYB1 HNRNPH1 IFT38 INPP4B KLF12 KMT2A MAP3K1 NEFL NFATC3 PCM1 PCNX1 PHC3 POLR2J2 PSPC1 REPS1 RPP38 SLC7A6 SNRPN ST3GAL1 STX16 TIMM8A TRAF3IP3 TXK USP9Y

Column: 41420_2024_1934_MOESM4_ESM.xlsx-Supplementary_Table_3-Unnamed_81
Genes (13): AKT3 CCR2 DDX17 EWSR1 EZR FLI1 GDPD5 LTK MEFV NFATC4 TBC1D5 TBCD TRA

Column: 41420_2024_1934_MOESM4_ESM.xlsx-Supplementary_Table_3-Unnamed_82
Genes (32): B3GAT1 CDK5R1 CHGB CHI3L2 CXCL13 CXCR5 ELAPOR1 H4C12 HEY1 ICA1 KCNK5 LDLRAD4 MAF MAGEH1 MRTFB MYO6 MYO7A PASK PDCD1 POMT1 PTPN13 PVALB SH3TC1 SIRPG SLC7A10 SMAD1 ST8SIA1 STK39 THADA TOX TSHR ZNF764

Column: 41420_2024_1934_MOESM4_ESM.xlsx-Supplementary_Table_3-Unnamed_84
Genes (80): ADAM9 ARHGAP1 ARHGDIA BSG CD44 CD59 CDH6 COL16A1 COL1A2 COL3A1 COL6A1 COL6A3 COL8A1 CTNNA1 CTNNB1 DSP DVL1 DVL3 EFNA5 EPHA2 EPHB2 EPHB3 EPHB4 FGD1 FN1 HSPG2 ICAM1 IGF2R IGFBP2 IGFBP3 IGFBP4 IGFBP5 ITGA3 ITGA4 ITGA5 ITGB2 ITGB3 ITGB5 ITGB8 JUP LAMA4 LAMB1 LRP1 LRRC17 MARCKSL1 MMP1 MMP11 MMP14 MMP17 MMP19 MMP2 MMP3 MTA1 NEO1 NID1 NOTCH2 PAK1 PAK2 PLAT PXN RAC1 RHOA RHOB RHOG RHOQ RND3 SEMA3F SERPINE1 SMO SPARC TCF7L2 THBS1 THBS2 TIMP1 TNC TNFRSF1A VCAN WNT2B WNT8B ZYX

Column: 41420_2024_1934_MOESM4_ESM.xlsx-Supplementary_Table_3-Unnamed_85
Genes (15): CCN2 COL1A1 FN1 MMP9 SERPINE1 SPARC TAGLN TGFB1 TGFB1I1 TGFB3 TGFBI TGFBR1 TGIF1 TGIF2 THBS1

Column: 41420_2024_1934_MOESM4_ESM.xlsx-Supplementary_Table_3-Unnamed_86
Genes (26): APBB2 APOD ATP9A BST2 BTG3 CCL4 CD38 CD70 CSF2 CTLA4 DGKI DOK5 DPP4 DUSP5 EGFL6 GGT1 HBEGF IFNG IL12RB2 IL22 LRP8 LRRN3 LTA SGCB SYNGR3 ZBTB32

Column: 41420_2024_1934_MOESM4_ESM.xlsx-Supplementary_Table_3-Unnamed_88
Genes (26): ADCY1 AHI1 ANK1 BIRC5 CDC25C CDC7 CENPF CXCR6 DHFR EVI5 GATA3 GSTA4 HELLS IL26 LAIR2 LIMA1 MB MICAL2 NEIL3 PHEX PMCH PTGIS SLC39A14 SMAD2 SNRPD1 WDHD1

Column: 41420_2024_1934_MOESM4_ESM.xlsx-Supplementary_Table_3-Unnamed_89
Genes (116): A1CF ABI3BP ADAMTS9 ADH1A AFF3 APOH APOLD1 ARID3A BAALC BMPER BMPR1B CACHD1 CAPN6 CCBE1 CCL2 CCN1 CCN2 CD86 CDK4 CFAP74 CHPF CLEC4M COL17A1 COX7B CSF3 CTSK CXCL14 DICER1 DMBT1 DSC3 DST EFEMP1 EGFL6 ELANE ELSPBP1 EYA4 F3 FABP4 FAP FBLN1 FPR1 FRZB GARIN1B GJB5 GUF1 HBB HDC HMBOX1 HMGA1 HOXB13 HPCAL1 IDO1 IL13RA2 IL1B INHBA JAKMIP3 KRT34 KRT6A KRT6B KRT6C LAMA3 LAMC2 LRR1 LRRC2 LTBP2 LUM MRTFB MSMB MT-ND4 MUC5B NODAL NPM2 NR4A3 OGN OSR2 PCDH8 PDGFRL PER1 PER2 PFKFB3 PGPEP1 PITX1 PML PNLIPRP2 PPP6R1 RGMA RGS22 S100A8 SAA4 SIMC1 SPACA1 SPAG9 SPARCL1 SPDYE8 SULF1 TAFA4 TENM2 TFPI2 TGFB2 THBS1 TIPARP TLR2 TMC5 TMCC2 TMEM139 TNFSF15 TNS4 TP63 TREM1 UGT2B17 VMP1 VPS18 YPEL4 ZBED2 ZIC2 ZNF713

Column: 41420_2024_1934_MOESM4_ESM.xlsx-Supplementary_Table_3-Unnamed_90
Genes (206): ACTL6A ADAMTS1 AIMP2 ALKBH7 APOO BCCIP BRCA2 BRIP1 C11orf24 CBX1 CCT5 CDCA4 CDK2 CENPN CENPO CENPU CENPW CEP78 CHEK1 CKLF CMC2 CMSS1 COPS6 COQ2 CORO1C COTL1 COX17 CPAP CPEB4 DBNDD1 DCBLD2 DCK DCLRE1B DHFR DUT DYNLT1 EBNA1BP2 EIF2AK1 EIF4EBP1 EIF4G1 ELOC EMC1 EMP2 ENO1 ERLIN1 EXOSC8 EZR F3 FAM167A FAM216A FAM89B FARSA FARSB FBXO41 FLNC GGH GLRX3 GNG11 GPLD1 GSTCD H2AZ1 HACD2 HAS2 HAUS1 HMGN2 HNRNPA2B1 HNRNPR HYLS1 ID2 ID3 IFRD2 IFT25 IL7R IMP4 IPO4 ITGA6 JUNB KRR1 KYAT3 LMNB2 LOXL2 LRRC40 LSM3 LSM4 LYAR MAGOHB MAP3K8 MAPRE1 MARVELD2 MCM3 MCM7 MCTS1 MET MFSD11 MKKS MNAT1 MRPL12 MRPL37 MRPS16 MRPS28 MRTO4 MSN MT1F MT3 MTHFD1 MYBL1 MYBL2 MYCBP MYL6 NCEH1 NCLN NLN NME1 NOP16 NRIP3 NUDT1 NUDT15 NUP107 NUP35 NUP58 NUP85 NUP93 NUTF2 PA2G4 PAICS PDAP1 PDIA4 PDLIM7 PFKP PFN1 PGM2 PHF19 PITPNC1 PLAUR PLG PLK4 PLOD2 PNN PNO1 POLE2 POLR3K PPIH PSMA7 PSMC3 PSMD12 PSMD14 PSMD2 RAB3B RBM14 RFC3 RGS8 RHOC RMND5B RNF138 RNF41 RPN1 RPP40 RUVBL1 SAR1A SAR1B SDC1 SH3BP5L SKA1 SKA2 SLC16A1 SLC25A40 SLC25A5 SMC2 SMS SMURF2 SNRPA SNRPA1 SNRPB SNRPC SNRPD1 SNRPE SNX17 SPAG17 SPRYD7 SRM STK17A TAGLN TEX30 TMEM130 TNFRSF12A TOMM40 TPI1 TPM1 TPM2 TPM3 TPRKB TRA2B TUBA4A TUBG1 UAP1 UBE2J1 UMPS UQCR10 USPL1 VDAC1 VTA1 WDHD1 WDR54 WDR77 WSB2 ZWILCH

Column: 41420_2024_1934_MOESM6_ESM.xlsx-Supplementary_Table_5-Unnamed_1
Genes (27): CA9 CCL17 CCL2 CD19 CD28 COL1A1 CSF2 CXCL8 CXCL9 FN1 FOXP3 HLA-A HLA-DRA IDO1 IFNG IL10 IL4 MKI67 MPO NKG7 NOS2 NOS3 PDCD1 SNAI1 TBX21 TNF VEGFA

Column: 41420_2024_1934_MOESM6_ESM.xlsx-Supplementary_Table_5-Unnamed_2
Genes (29): ARG1 CCL22 CCL7 CD160 CD274 CD40 COL1A1 COL1A2 CSF3 CTLA4 CXCL1 CXCL10 ELANE ESCO2 GZMA HLA-B HLA-DRB1 IFNB1 IL2 IL5 ITK KDR MMP9 MRC1 MS4A1 SNAI2 TGFB1 TNF VEGFB

Column: 41420_2024_1934_MOESM6_ESM.xlsx-Supplementary_Table_5-Unnamed_3
Genes (28): CCL1 CCL8 CD244 CD3D CD40LG CETN3 COL1A2 COL5A1 CTLA4 CXCL11 CXCL12 CXCL2 FLT1 GZMB HLA-C HLA-DMA IFNA2 IL10 IL13 IL1B MMP2 MSR1 PRTN3 TGFB2 TNFRSF13C TNFRSF4 TWIST1 VEGFC

Column: 41420_2024_1934_MOESM6_ESM.xlsx-Supplementary_Table_5-Unnamed_4
Genes (29): ACTA2 B2M CCL26 CCL28 CCL3 CD163 CD3E CDK2 COL4A1 CR2 CTSG CX3CL1 CXCL5 CYBB HLA-DPA1 ICOS IL10 IL21 LAG3 MMP1 NCR1 PDGFC PRF1 SOCS3 TGFB3 TNFRSF18 TWIST2 VCAM1 XCL1

Column: 41420_2024_1934_MOESM6_ESM.xlsx-Supplementary_Table_5-Unnamed_5
Genes (29): CCL11 CCL3 CCND1 CCR2 CCR4 CCR8 CD3G CMKLR1 COL3A1 CSF1R CXCL8 CXCR1 FGF2 GATA3 GZMK HLA-DPB1 IL22 IL6 KLRC2 MMP3 PDCD1LG2 PTGS2 TAP1 TBX21 TNFRSF17 TNFRSF9 TNFSF10 VWF ZEB1

Column: 41420_2024_1934_MOESM6_ESM.xlsx-Supplementary_Table_5-Unnamed_6
Genes (27): BTLA CCL4 CCNE1 CCR4 CCR8 CD27 CDH5 CXCL8 CXCR2 FAP HLA-DMB IKZF4 IL21 IL4I1 IRF5 KITLG KLRK1 MIF MMP12 NCOR2 STAT4 TAP2 TNFRSF13B VTN XCR1 ZAP70 ZEB2

Column: 41420_2024_1934_MOESM6_ESM.xlsx-Supplementary_Table_5-Unnamed_7
Genes (25): AURKA CCR10 CD22 CD226 CD80 CDH2 CSF1R CX3CR1 CXCL5 CXCR1 FCGR3B FLT1 GNLY HAVCR2 HLA-DQB1 IKZF2 IL12A IL12RB2 IL6 LGALS7 LRP1 MMP7 MMRN1 SIGLEC1 TAPBP

Column: 41420_2024_1934_MOESM6_ESM.xlsx-Supplementary_Table_5-Unnamed_8
Genes (19): AURKB CCL5 CD177 CD248 CD68 CD79A CD86 CSF1 CSF1R CXCR2 ENG FASLG GZMH HLA-DQA1 IL12B LGALS9 MMP11 PGF TIGIT

Column: 41420_2024_1934_MOESM6_ESM.xlsx-Supplementary_Table_5-Unnamed_9
Genes (18): CCR3 CD28 CD40LG CD79B CIITA CLEC14A COL6A1 CSF2RA CXCL5 CXCR3 E2F1 FFAR2 GNLY IL23A LAMA3 PLOD2 TBX21 VSIR

Column: 41420_2024_1934_MOESM6_ESM.xlsx-Supplementary_Table_5-Unnamed_10
Genes (14): ADAMTS4 BLK CD5 CD83 COL6A2 CSF3R EOMES IFNG KDR LAMB3 MMRN2 MYBL2 PGLYRP1 VSIR

Column: 41420_2024_1934_MOESM6_ESM.xlsx-Supplementary_Table_5-Unnamed_11
Genes (11): ADAMTS5 ANGPT1 BUB1 CD8A COL6A3 CXCR4 FCRL5 KIR2DL4 LAMC2 TNFSF4 TRAT1

Column: 41420_2024_1934_MOESM6_ESM.xlsx-Supplementary_Table_5-Unnamed_12
Genes (10): ANGPT2 CD8B CXCL12 EOMES ICOSLG IL6R LOX PAX5 PLK1 TNC

Column: 41420_2024_1934_MOESM6_ESM.xlsx-Supplementary_Table_5-Unnamed_13
Genes (8): CCNB1 CXCR2 ELN FBLN1 GZMB STAP1 TEK TNFSF9

Column: 41420_2024_1934_MOESM6_ESM.xlsx-Supplementary_Table_5-Unnamed_14
Genes (7): CCL15 CD70 COL5A1 FGFBP2 LUM MCM2 VWF

Column: 41420_2024_1934_MOESM6_ESM.xlsx-Supplementary_Table_5-Unnamed_15
Genes (6): CDH5 COL11A1 CSF1 KLRF1 MCM6 MFAP5
